Gene lists read by software from the paper's tables and supplementary files (Rummagene). Names were converted to human gene symbols, whatever the organism studied; row order is not kept.

Genes (1800): LAMA3, TRPC1, AGPS, RALBP1, PGM1, PSMB2, EI24, RIMKLA, GNG4, TNC, CDS1, MRNIP, PIK3C2G, RPL8, TCF7L2, ASPNAT, DPM2, MRPS15, TAF9B, LDHC, MAPK8IP1, RPL36, ALG2, ELAVL1, STX6, PIGW, RAC1, DPP4, RPL38, GM2A, TAOK2, CHST11, NRG4, B4GALT5, UCK2, MAP3K11, PTGFR, NUDT2, UQCR11, AK4, FUT4, HSD17B6, CREB5, PPOX, PPP3CA, ARSB, EZR, RPS20, CACNG8, RPL3L, PSMD2, HSD11B2, PPP2R1A, ELK1, RDH10, PTPN11, UQCRB, VASP, PDE4B, SLC27A6, DCXR, SYNJ1, PRKCD, PHPT1, SORD, HTR2C, EHMT2, CUBN, THBS4, BRAF, PPT1, GLUD1, APAF1, DCTPP1, TAF2, CDK7, NCOR1, COL9A3, ALG12, MMAB, GMPPA, HMOX1, BPGM, AP1S3, B3GALT1, DUSP10, F2R, RPS13, AHCY, GRIN2A, GALNT5, VDAC3, RAPGEF2, NDUFV1, DUSP5, PEX5, FKBP5, CLTC, CREB3L1, MAP4K2, UGP2, PEX16, GALM, RPS21, CA8, ACSS2, GSR, MTFMT, NAGA, PLD3, EGLN1, LAMP1, POLD1, PPP2R5D, RPS27A, RPL12, PGK1, IL4I1, DNMT1, SORBS1, COL6A3, BCL2L1, VDAC2, RFNG, SLC5A6, PEX11B, ACSS3, PIP4K2C, ELN, EIF4B, VNN1, MARS2, NPC1, ATP5ME, MED13L, FCSK, AMDHD1, RPL22L1, GNAS, TAT, MVD, PLA2G6, CLTA, WNT6, ITGA7, CCND2, GCNT3, SUOX, PSMD11, TKT, ERBB2, GNAI2, LPIN2, AK5, FKBP4, ME1, GSK3B, UGT1A6, COL9A2, CTU2, CTSF, IGFBP3, B4GALT2, PERP, GART, ACAA1, MAP2K5, NT5C2, PRKAG2, PTDSS1, PTDSS2, ECHDC1, PIK3CB, FZD2, PIP5K1A, FLNC, RAC3, SMOX, ATP1B1, PPP2R1B, NTPCR, DMBT1, ST6GAL1, PCYT1A, STT3A, GALNT1, RRAGC, PIGA, HPSE, FOXO3, PIK3AP1, SLC17A5, PTEN, LPAR4, EPHX2, CREB1, CANT1, AP4B1, RPS24, DLD, IMPA1, STS, RPL19, TUSC3, TAOK1, ATP2B4, RASSF5, FAR1, PSMB6, PPP2R3A, GNB5, NAGS, STX4, MRPL20, DPAGT1, ACACA, SLC1A5, HSD17B4, GGT7, DNASE2, ATP6V1H, CHST3, ALDH3A1, COQ5, NOTCH4, GUCY2C, GPX3, MEF2D, PIGL, MRPL13, CACNB4, SLC9A1, KCNJ15, CLTB, PDHB, ST3GAL6, MCCC2, ATP6V1B1, SCP2, SESN2, NTF3, RPSA2, SULT2B1, NUDT16, CEL, FZD4, EPHA2, EFNA5, ERCC2, ACSL1, PPA2, OXCT1, CCNE1, PDK1, COX8A, ALG1, STK3, RPL11, COX5A, MDH2, NDUFA10, PPARG, HSD17B12, HS6ST1, AK2, STK4, MRPL35, ENPP1, ACSBG2, BRAP, C1GALT1C1, HS6ST3, LEF1, ASS1, FASN, MRPL27, GALNT6, LIAS, JAK2, ICMT, LPCAT1, CMAS, DPM3, STAT5B, ATP6V0B, MED16, PPP2R5B, DCK, PDHX, RAC2, STRADB, GSTM4, ENTPD8, HSP90B1, CSAD, EXT1, PDHA1, SLC25A17, TBC1D1, IL7, NIT2, CREB3L2, NNT, NRAS, RPN2, LAMC1, PGAM2, RPS15A, CD63, DOLK, APRT, ARSG, GOT2, ADA, AOC2, LDHB, MRPS10, HTR7, SDHB, HYAL2, ATP5MF, MMUT, STX1B, PDGFA, CHPF2, ATP6V0C, LAMTOR3, TXNRD3, ACOX3, NME7, DECR2, RPL18A, PLCG1, NGF, POLR1F, STX11, CHST12, MAPK10, PSMC3, INPP1, RPL3, PGD, SGMS1, GALNT10, LYPLA1, COX4I1, PLOD2, PPP3R1, TNNC2, CMPK1, RPL7, GFPT2, NDUFS6, ATP5MC1, PRKACA, THEM4, RXRA, RASAL1, RPL31, GGA3, PSMC5, DGKD, SEPHS1, EIF4E2, CA2, CERS2, SLC16A2, NPL, PTGES2, TRAK2, ENTPD4, B3GNT4, RPL35A, CPT1B, NFATC3, CREBBP, NOTCH1, PLA2G4B, LSS, PPM1D, SLC46A1, GABBR1, LIPG, IDS, PTGER3, RPTOR, MAPKAPK3, CTSO, AP4E1, GMPPB, CRKL, NANS, HYAL3, CYP2U1, PXMP4, IL1R2, TRAF1, HSPB1, RRAS, COL4A6, DVL2, MITF, OXSM, CAMK2B, GSTO2, ADRA2C, SLC16A10, BCAT2, B3GALT6, MBOAT1, COQ3, GALNS, HS3ST1, MGAT5B, NLK, UBC, SHC3, BNIP1, KYAT3, HYAL4, TRIP10, DNMT3A, COL5A3, TAF6, IDH3A, NRG2, CYP1A1, SUV39H2, FZD5, AHCYL2, ATIC, MED24, PGP, PNPLA3, GNE, CPT1C, SGPL1, COX6B1, BTD, SETD7, BEST2, RGS9, SUCLG1, CCNA2, COX10, MRPL14, ULK3, AKT2, ABCG2, CTNNB1, MRPS18C, GNMT, B4GALT7, STX2, PLOD1, JAK1, KIT, MAN1A2, GRIN2D, CKMT1A, MYLK, CCNH, B4GALT1, NT5M, KCNMA1, TAOK3, MAP4K1, PECR, WNT7A, GUSB, POLR1H, CYP11A1, MRPL36, TNXB, CSF3, CSF2, GADD45B, HPRT1, ACP3, LPAR5, SP1, NCK2, CACNA1S, SLC4A5, CERS3, PRKCE, POLR1A, HSD3B7, PLA2G7, TPCN2, HACD2, FGFR1, PPP2CA, PLCB3, ENTPD3, POLR3E, TP53I3, PTK2, CPT1A, CAD, TIMP1, GCNT1, MRPS11, FDFT1, GFUS, CLTCL1, AMACR, RPL27A, PTPRR, PDE2A, DUSP1, AASDHPPT, PPP2R2C, PSMD14, ST6GALNAC6, MET, MED14, PAPSS2, COL3A1, ATP6V0E2, CALML5, YWHAH, CCNB2, POLR2H, AKR1B1, AP3D1, SGMS2, MAPK7, HSP90AB1, ALDH3B2, RPL14, CACNA1C, ANPEP, PKN3, MRPL1, CA12, KCNN3, ENPP2, OGT, ADRA1A, PIP5K1C, SERPINB5, FAH, MRPL21, AKR1C1, TRIT1, PDIA4, CNDP2, MOGS, AHCYL1, TCF7, GOSR1, TGFB2, THBS3, ACACB, PPP1R12A, POLA2, RPS6KB1, HSD11B1, COMP, CTSC, PTK2B, NDUFS8, ST3GAL2, CA3, PSPH, NDUFA8, SNAP29, ARSA, MTM1, PEX11G, ACOX2, MTHFD2, DSE, MCCC1, WNT16, POLR2F, COL5A1, COL4A1, PFKFB4, MAP3K6, PRKAA1, PFKFB3, RPE, PSMB1, ERCC3, SLC4A2, COL12A1, CDKN1B, PYCR3, BID, FABP6, ACADSB, MRPL19, PYCR1, SPHK1, GNA12, MAN1A1, TP53, DERA, MKNK2, CAMKK1, BPNT1, ATF2, CAMK2A, COL1A1, TALDO1, COX5B, PCCA, GTF2F1, B3GNT7, PC, IMPDH2, STIM2, MAP2K1, MAP3K1, LYN, KAT2B, ABCC4, CASP3, PPP1CA, ACE2, NAT1, LAMA4, PHOSPHO2, PIK3R3, NFKB1, CLN5, NDUFA2, UQCRH, CYP51A1, ADCY9, TAF5, AP3S2, NTRK2, TBK1, MSMO1, CAT, RGS2, PNPLA6, MYLK4, RPS4Y1, DBT, AGPAT3, SOAT1, PRKAR2B, GLCE, ASGR1, MEF2B, GNAO1, POLR2E, PDE5A, SRF, PDE8A, SLC27A2, G6PD, GSS, SYNJ2, NT5C3A, FZD8, ANGPTL4, ST6GALNAC1, ETNK1, PPP3CB, GHR, NCOA1, BLVRB, PDGFD, PTGS1, KCNMB4, UGCG, FN1, DHCR24, KYNU, GXYLT1, PEMT, NFATC2, NME1-NME2, NDUFA1, NUDT12, OSMR, GNPDA1, PSMC4, HACD1, POLG2, SLC2A4, RPL9, UQCR10, DUOXA2, PMAIP1, CTH, EREG, NDUFB7, HS3ST3A1, PIGT, PCYT2, PNPLA4, SEPHS2, LAPTM5, PDXP, ITGB4, CD68, TAF13, CYP1B1, TRMU, IFNAR2, MAOB, PLA2G4A, MGAT1, ROCK2, PSME3, TH, ADO, KCNN4, MGAT4A, PPP1R3F, MUC7, GLUD2, ALDH1A3, ISYNA1, GNS, VDAC1, SRD5A3, GCLM, RAB3A, ADI1, TRPM4, CERS6, GANAB, ADPRM, PPP1R3C, MAN2B2, RELB, ADCY6, ATP6V1A, RPS6, WNT10B, RDH16, CRYL1, KCNK5, RXRB, GTF2I, CS, GTF2F2, NDUFA13, ZMPSTE24, MRPL28, ADORA2B, RPL7A, TAF3, GSTM3, ABCD1, EXT2, RALB, FGFR3, CCNE2, PIGV, GLS, COL6A2, PSMD4, IL1B, GUCY1A1, ORAI3, COL21A1, PPP2R2B, MAN2A1, BTC, ATP1B3, CDA, RPL27, ACSM3, RPS2, COL11A1, CACNA2D4, LAPTM4A, RPS12, ADRA1D, AP1S2, NDUFB4, SPHK2, TRAF6, MAP2K7, GALNT14, RAB8A, HMGCR, AP1B1, AP1S1, SFN, CCNG1, THRA, SLC27A4, MGAT5, HYAL1, PTPN1, ABCC1, HGSNAT, PRKAR2A, EP300, LPIN1, UQCRC2, PPA1, GAD1, OGDHL, SGSH, AFMID, PLCD3, CBL, RPL29, ATP1A1, AKR1A1, GLA, MGST2, CPA3, CTNS, PI4KB, OLR1, MED1, ALAS1, PPARD, RYR1, NT5C, MRAS, SMPD3, STX8, CYP7B1, NT5E, MRPL4, GGCT, IDH3B, INPP5A, NQO1, HEXA, PSMD3, BAX, HSPA1L, SEPSECS, REV3L, TAF7, GPI, MAOA, PDXK, GCNT2, ENTPD2, ITPR3, ADCYAP1R1, RAP1B, ITGA5, FH, GBA1, RIMS2, ATP5F1A, PGAP1, YWHAB, LPCAT3, HEXB, SLC27A5, STX18, CRK, MRPL24, FOXO1, PRKAB2, PTGIS, PGM3, MYL9, CYP24A1, SMPD1, KCNE3, PI4KA, RPL10A, PFKP, RASAL2, NDUFS7, GLUL, NDUFV2, LAMP2, MAPK3, RASA3, MAPK1, STX3, UST, NDUFAB1, RGL1, CSF1, CAMK2D, GAPDH, HMGCL, MAPT, RPL17, P4HA1, MFSD8, PRKX, GNA11, TAF8, ALPG, MYC, TNF, MCL1, PLPP1, DPYD, PGM2, MDM2, RFK, CA5B, MRPS6, IDH3G, ALDH1B1, FZD6, PIGG, B3GALNT1, ELOB, ITGA1, RCAN2, MRPL18, AKT1S1, TAF10, WNT7B, ADSL, CLCA2, CST3, COQ7, PLOD3, POLE, SLC27A1, MAP2K6, ACSL5, PEX12, DGKI, MAPK8IP2, TCF7L1, DUSP3, GTF2H2, BCL2L11, KL, PLCD1, ELOVL5, ITPR2, ITGB7, CERS4, TAF9, GAMT, HK2, ATP2A2, VEGFA, GATB, ACP5, ADIPOR2, MOCS1, GALNT4, RPS9, HAGHL, GFPT1, MTHFD1L, CAB39, PRKACB, COL6A1, POLR3D, IL6R, ATP5PD, ALG11, IFNAR1, ELOVL7, EHMT1, SNAP23, GPAT4, STT3B, COL5A2, B3GNT5, E2F1, ALDH1L2, NFS1, ADCY7, CTSW, COL18A1, UQCRQ, EPOR, PCCB, NF1, COL17A1, PLTP, ACER3, ST3GAL1, SETD2, NUDT5, ST3GAL3, THBS2, IMPA2, BDH1, ITGB1, SLC3A2, FZD1, ATP6V0A4, PLA2G4C, HSD17B7, CACNG4, RENBP, SELENOI, POLR2A, GPT2, RAB5B, SCARB2, TSC2, ITGA2, ZMAT3, COASY, ATP6V0D1, LAP3, HMOX2, SETD1B, GNG11, FLOT2, CASP8, CANX, MRPL32, PFAS, GGCX, MRPS5, SREBF1, MTOR, BET1L, ABCB4, GATM, PTS, BDH2, ELOVL3, POLR3B, RELA, LDHD, PSMD8, RPS14, MRPL2, RSL24D1, GCLC, CACNA2D3, GGT5, PFKM, RPL15, GNPTAB, KHK, CHSY3, GCDH, NCOA2, IL1R1, CMPK2, RPS6KA3, COX7C, NME3, ACTB, ITGA4, CAMKK2, NSDHL, HSD17B2, AGL, PNMT, BCAT1, KCNJ11, AMPD2, ADPGK, PEX26, ECI1, PRKAA2, NFKB2, TPK1, IDI2, POLR1C, RCHY1, SLC52A3, SPP1, AP3B2, INPP5B, POLR1B, TRAF2, ELOVL6, MAPK14, NCEH1, SHISA5, ACSL4, GPX8, ULK2, LCLAT1, HAAO, GMDS, EGLN2, POLR1E, SDSL, CHKA, RPL24, RASGRF1, CD82, GRHPR, ODC1, ALG3, AMPD3, ALDH5A1, TAF1L, COL2A1, WNT5B, PPARA, PAK4, LAMC2, NAGK, RPL4, SHMT2, NOS3, VAMP3, TAF15, SHMT1, SETDB2, MRPS21, MME, NUDT19, HMBS, PRUNE1, ALDOA, HMGCS1, PIK3C2A, TBXA2R, RPL13A, PIGO, MED4, POLA1, RPL30, P2RX4, GALE, FTH1, PPP1CB, KMT5B, CYB5R2, CA13, PRKAR1A, ESD, GTF2H2C, PLCE1, SIAH1, PPT2, GALNT2, SAT2, PLCB1, DUSP4, AP1G1, MRPS18A, GGH, ATP6V1E1, INSR, CCND1, ABL1, NOTCH3, MAT2B, ADRA1B, SMPD2, PSMB9, GNAI3, KDSR, SLC5A1, NSD3, ARRB1, ATP5F1C, PRLR, RPL32, AP3B1, NME1, RAPGEF5, POLE3, LAMA2, DHFR, FUT3, CTPS2, POLR2C, RGL2, MPV17L2, BIRC7, LPAR2, NUDT9, ACAT2, STEAP3, CSF1R, RRAGB, SETD1A, LIPT1, SIRT1, PRDX6, HS2ST1, EGF, PRKAB1, SORT1, STIM1, EXTL3, DGAT1, SLC8A1, CACNA1B, PSMD12, ADH5, RPS15, IPPK, PLA2G15, RPE65, P2RX6, HYI, ATP5PB, PDSS2, PSAP, CSGALNACT1, COL15A1, RRM1, TYRP1, NME2, ME2, GNAL, ENTPD1, MMACHC, PSMD1, IL2RG, POLR2G, GAA, GYS1, ECHS1, FZD10, CHUK, DHRS3, CDC37, MAP2K3, AP3M1, PYGB, FGF1, AMD1, RPS3, RPL34, MBOAT7, SCLY, AKT3, UQCRC1, KCNJ10, ACSM5, NDUFB10, PDE7B, TAB2, NAGPA, FLAD1, RPS27L, RHOQ, CDK6, IL7R, BPNT2, HDAC2, EDN1, GALNT12, ALG10, B4GALNT1, POLD4, ALPP, SESN1, UPRT, MAP4K4, IFNB1, PIGB, DHRS9, CKM, AOX1, TXNRD1, UPP1, TAF11, GBE1, ENO2, HPD, SCD, ALOX12, RPS6KA1, POLR2B, CA9, PHYH, IL2RB, ATP6V1E2, MVK, TNFRSF1A, PLCG2, SQLE, LPAR6, ALDH1A1, POLR3C, RRAGD, EHHADH, KCNJ2, OCRL, ORAI2, GNA15, ATP6V1C1, PAFAH1B1, ADH6, EGFR, DHDDS, STAT1, PSAT1, TBC1D4, GRK7, SUMF1, MRPL34, PNLIPRP3, MRPS9, COX6C, CYC1, PDGFC, MEF2A, MECOM, XYLT1, WNT2B, PHLPP2, ABL2, LAMA1, PLCB4, CHSY1, RPL37, TECR, STAT3, HDAC3, AKR1C3, MAP3K12, ATM, ACO1, MGLL, TBPL1, GGT6, KYAT1, DPYS, B3GAT3, TAF4B, COL27A1, ITPA, FADS1, MYB, WNT5A, GCNT4, MAPK11, PSAPL1, BBC3, GALNT7, LPIN3, FZD9, WNT3, NDUFA7, ADRB2, NR1H4, H6PD, DUSP9, ATF4, COX6B2, MEF2C, TBP, ULK1, SERPINE1, DHDH, GALNT13, SLC12A2, CUL2, PSMD6, ALDH3A2, FYN, MRPS2, OXTR, CAMK4, FLNA, COL4A4, LCAT, EEF2, PEX13, PHKB, MPST, TCIRG1, NEU3, DGKG, ST3GAL4, GAB2, CACNA1I, TPP1, RPL22, UGDH, LAMB3, ABCA1, NMNAT2, EIF4E, PTGES, MOCS2, PRDX1, ATP5F1E, MAP2K2, ASNS, SOCS1, SLC1A1, COL1A2, GSTP1, MAP3K2, NGFR, PSMD13, TGFB1, PIK3CD, PDGFB, PPM1B, BRCA1, LTA4H, KITLG, PDE3B, SNAP25, KCNE2, CYP2J2, EIF4EBP1, GXYLT2, POLR2L, MAPKAPK2, SDR16C5, RPL5, FUCA1, PAOX, GPD2, ITGA3, MCAT, VNN2, HSD17B8, SLC19A1, ATP5F1B, GAPDHS, MRPL16, LPCAT4, MTHFD2L, ESR1, CPT2, RAPGEF1, PAK6, CHEK2, HK1, SOD2, ETNK2, PLA2G2A, SRM, PIGZ, ALG9, IGF1R, PPCDC, PGS1, DBI, DHODH, MCOLN1, CFTR, HIBCH, MTHFR, FTL, MRPL11, LAPTM4B, SAT1, ECSIT, WNT9A, ABCA2, MED12, FLNB, ALOX5, INPP5J, RPL39, APOB, PEX6, POLR2D, GGT1, DUOX2, GNG10, MLST8, PAICS, INPPL1, UBA52, ACHE, GTF2H4, TF, QRSL1, ACAT1, GUCY2D, SLC2A1, CDC42, ANGPT4, RAB27B, NDUFS5, FGF13, NOX1, SCD5, ECI2, RPL26L1, ALDH9A1, RAF1, GYS2, ST6GALNAC4, DAXX, LPAR1, CTSA, CBLC, AP1M2, SLC51A, DUSP8, HBEGF, PIK3C2B, GALK1, PSMB10, SIN3A, GRB2, ARNT, GTF2IRD1, NDUFS3, DEGS1, SLC36A1, GNB4, ACLY, PRPS2, NSD2, APOA4, DHCR7, ALPI, AK3, ALDH4A1, DLAT, MRPS7, PLA2G12A, FUT1, RPS10, CTSS, CCND3, TK1, ATP5PO, IFNGR2, GRPR, ALDH7A1, PLPP2, NRG1, ETS1, BIRC2, MOCS3, ARRB2, FZD7, ITGA10, GLYCTK, JAK3, CRTC2, FGF5, FGFR2, SESN3, TGFBR2, LPAR3, CHRM3, BDNF, HADH, GPLD1, NDUFB9, MTR, RPL23, SLC24A1, IFNGR1, GPD1L, RPL35, NNMT, METTL2B, SLC25A5, PDGFRB, CCNB1, FGF18, DUSP2, HRH1, GMPR, PANK3, ATP2B1, SLC11A1, MINPP1, PEX7, NMNAT3, TYMS, MMP2, USE1, PLA2G4E, CHST2, DGAT2, TP73, NDUFB5, SYNGAP1, B3GALT4, FAU, UAP1, COL13A1, FGFR4, PAPSS1, NDUFA11, PKN1, RPN1, CTSB, PIGM, NAPRT, NDUFS1, ITGB8, RPL6, PNPLA2, PIP4K2A, CDS2, EOGT, MC1R, ECH1, CHEK1, SMPD4, PLD2, MRPL3, DOT1L, VEGFC, IDI1, CYB5R3, PTAFR, HSPA5, RPS6KA2, YWHAE, RPL37A, APIP, ETS2, PRKAG1, ATP6AP1, DDB2, STK11, RICTOR, POLR3G, PAK3, ST6GALNAC5, ARAF, INPP5D, LAMP3, RPS18, EBP, RRM2, PPP2CB, B4GALT4, FGF2, PFKFB2, MRPL10, TRPV6, THRB, PAK2, CD38, IDH1, ITGA11, RASA2, IL1A, CERS5, STAT5A, NDUFS2, IKBKG, EPRS1, KSR1, GUCY1A2, POLR3H, SOD1, RAB3D, ACOX1, PHKG2, SLC12A7, PRKCA, SLCO1B3, TLR4, RPS23, FADS2, INPP5K, AKR1D1, CH25H, GOT1, IMPDH1, GK, RAB5A, UAP1L1, IL6, CMBL, PLAAT3, ACAA2, CYBB, ATP6V0D2, PPP1R3B, PKN2, CACNA2D1, CAB39L, IDUA, IRS1, MMP9, PON3, LYPLA2, CYP39A1, TYMP, VAV2, DDIT4, MGAT4B, ITGAV, CACNB3, GTSE1, ACADS, ITGA2B, NUDT7, ABAT, C1GALT1, PLPP3, RPL13, DDO, COX7B2, MPV17, CCNA1, RAP1A, ATP5F1D, TIAM1, SUCLA2, CTPS1, MGAM, MRPL12, RPS8, WNT3A, MRPL15, B3GLCT, PNPO, ALOX15B, SGPP2, GTF2H1, CHST14, HDAC1, CYP27B1, ABCB1, SLC19A2, POGLUT1, ALDH18A1, PCYT1B, MCEE, GABBR2, PMM2, RETSAT, POMP, MAT2A, MAPK8IP3, ADRB1, HSD17B1, CYB5R1, PTGS2, FDPS, ATP6V0A2, GCAT, PIP4K2B, TLR2, TXNDC12, TAF5L, CYP2S1, FECH, SUV39H1, TFRC, COX11, AQP1, NME4, NDUFA6, TAF1, NDUFC1, EXOC7, HOGA1, LEPR, HS3ST3B1, MRPL22, DIO1, SARDH, RPLP0, NPR2, PDSS1, MRI1, TIGAR, AASS, FOXO4, STX10, RPS6KB2, POFUT2, PIK3CA, RHOA, ILK, NDUFS4, AVPR1A, PHLPP1, GGA2, YKT6, GSTA4, PKM, RPS11, RPS25, LPCAT2, PIGF, PSMA4, LDLR, C2orf15, HDDC3, CACNG7, PRKAR1B, LIPE, MIF, FABP5, INPP4B, MECR, ACOT7, PDE4A, PGLS, AACS, NDUFV3, AGPAT4, ATP5MC3, NDST1, PPP1CC, B3GNT3
Column: 41598_2017_19010_MOESM14_ESM.xlsx-LN1_vs_LN2-Unnamed_234
Caption: of each CoGE related to each 8 + 2 hallmarks. See also Supplementary Tables **7A**  Supplementary table 7A

Genes (1158): CSF1R, FZD5, ULK1, ATP6V1A, UBE3C, RHOBTB1, MRPL13, PRKAG1, SMAD1, GAB2, IL1A, PPARG, MDN1, PPP2R1B, SERPINE1, UTP6, EDA2R, NFATC3, SDC3, WNT2B, DDB2, TUBA1A, MRPL3, ITGA11, CD3E, NLRX1, FAU, POP4, CALML5, XIAP, SNAP23, IL15, GLG1, MRPL24, EPN3, MRPS7, ATP1B1, DLG4, RAN, TCF7L2, PDIA3, CAMK4, CDC23, PLA2G6, PIK3R3, LAMA1, ACACB, HLA-A, WDR3, IRAK2, SIN3A, SPHK1, TSC2, CCL2, ZFYVE9, MED24, CD86, ITGA10, LIMK2, CX3CR1, TRAF1, KLHL13, MALT1, PI4KA, COL4A6, PML, MED14, FHL2, GP5, GNL3L, MICA, MOB1B, PIP4K2B, RPL11, IL2RB, NOP10, ULK2, PLA2G4E, RIOK1, TAF9, NAT10, ACAP3, RPL27A, RPL14, CCR7, COL2A1, PLCG1, PFKP, CARD8, RPS14, KEAP1, BCL3, RPL4, KLHL9, PLAU, CD81, BMS1, SOCS7, WASF3, ACSL5, UBA2, FADD, RPS27A, ICAM3, CSF1, ANAPC11, CXCL2, SNU13, RPL13, NRAS, RPL38, CASP7, SRP68, NTNG2, MRPS6, TNFRSF14, NCF2, TLR1, IL24, STIM1, TGFB2, GRK3, IRF7, ATP6V1B1, STAT6, HLA-DRA, WNT16, CLDN9, TEAD4, RPL30, ARRB2, C5, ELOB, RPS4Y1, RAC2, IL2RG, IL21R, PRLR, PFKFB2, ATP6V1C1, PPP1CB, CYBA, POP5, SIGLEC1, MYD88, NXT1, LCK, TRIP12, HLA-B, PDGFC, MED13L, RNF125, MGRN1, RPL19, RPL7, YWHAE, RPL24, JAK2, HSPA4, CCL27, EHD2, CXCL11, ROCK2, KITLG, SUGT1, CDS2, ACTN4, SIAH1, DLG2, UBE2L6, AP2A1, TRAF2, CHMP2A, LAMC1, RPS6KB2, TNFRSF12A, PLAUR, GNB5, PARP1, COL5A3, ICAM2, NEGR1, STAT3, PIAS4, IRS1, LATS2, SQSTM1, TNFRSF21, BMPR2, TNFAIP3, SOCS6, INPPL1, CCN2, RELB, PLCB1, NOX1, FZD2, VAMP3, CRK, MITF, MSR1, CCL26, RIPK1, ACSBG2, IL13RA1, SEC61G, TBK1, RAET1G, RPS15, CAV1, CDC20, MRPS9, VPS25, CALR, RAB11FIP4, PLA2R1, BAX, MRPL14, EDAR, PARD6A, DYNC1I1, RPS10, RELA, COL6A3, COL4A1, PLPP1, TLR2, BIRC2, SPRED3, PIP4K2A, CNTNAP1, CLDN23, NFKBIE, OSCAR, DLG1, PIAS1, FZR1, XPO1, PTPN11, DAB2, POLR3D, MRPS11, BIRC7, SLC2A1, INPP5J, INHBC, STAT5B, XRN2, JUNB, DDX3X, PPP3CA, ANAPC10, WTIP, MRPS15, ACSL4, GP1BA, RPSA2, ARAP3, LAMP2, WWP1, TCIRG1, MRPL15, PSME3, SMURF2, AMPH, CD44, CD70, F8, INHBE, AP2B1, CCR10, RCL1, RPL12, PYCARD, SBDS, RPS13, STK3, MRPL28, SPRY1, TUBB, VCL, RXRB, PPP3CB, BRCA1, CCND2, NEDD4L, ATP6V1E2, PPP2CA, APC2, PTEN, RET, BPNT2, IFNGR1, PPP1CA, ANPEP, CREB1, DHX58, CPT1C, TP73, LAMC2, UBA6, ATG4A, CXCR1, VAV2, IL7, EDN1, COL3A1, MASP1, DET1, IL13RA2, INPP5B, TUBB2B, AP2S1, PRKAR2A, UBA52, TNFRSF25, NECTIN1, IPPK, MRPL12, GRK5, CNTF, MAP2K6, MRPL22, CDC34, UBE2K, IQSEC2, TNC, UBE2N, CLTB, KIT, TEC, PRKAG2, CDH4, BCAR1, TOLLIP, OLR1, PTGS1, DYNC2H1, CDH15, ATP1B3, RPS6, RPL27, PPP1R12A, CBLC, TNF, NFKB2, C2orf15, RPS20, COL27A1, CD9, ICAM1, RAB22A, RHOBTB2, STING1, PXN, TRAF6, STAM2, IRF1, MOB1A, SLC16A10, INHBA, PLAT, TCF7, PPP2R1A, SPN, UBE2J1, IRAK4, SPHK2, FZD1, DNM3, CTSB, ITGA2, TEAD1, COL5A2, CISH, MAPK14, PRKAA1, FZD6, RPL15, CXCL1, MMP2, CSF3, SYNJ2, TFPI, MRPL20, WNT5A, CHMP4B, CTSS, NOD2, MRPL2, PAK3, TREM2, CCL20, BBC3, IRAK1, WNT3, EPS15, PLCB4, PLA2G4B, LBP, LAMA2, CD1D, ARFGAP2, MED12, DNAJC6, STX12, PPP2R2B, ATP6V1H, RPL7A, ITPR3, IFITM1, DFFB, MRPL10, TUBAL3, RAF1, F5, B2M, PPP2CB, CNTN1, PDCD6IP, TLR6, PARD6B, RCHY1, PI4KB, FOLR1, CASP8, GNAI2, CASP3, BCL2L1, SMAP1, HLA-DPA1, MRC2, ATG4B, EHD3, THRB, MAGI2, WWTR1, CCL5, NOTCH3, STX18, DGKD, CRKL, ASAP1, CDC26, SEC11C, NOS3, BMPR1A, FGFR4, ADIPOR2, FZD8, MYC, MRPL36, BCL2A1, CHMP6, NOD1, PIP5K1C, ACAP1, THY1, DNM1L, UBOX5, CTNNA1, TSG101, IL1R2, RPL22L1, CEBPB, HDAC2, PREX1, BIRC3, SMAD6, PLPP2, TAB3, WASF2, CCND3, FBXW11, PRKAB2, UBE2D3, SOCS5, MARCO, MMP9, ITCH, ACSL1, PDGFRB, CUL2, RAB11FIP1, HLA-DOB, ATM, INPP5D, CR2, UBE2W, ULK3, SAE1, PPP1CC, STAT1, PPARA, MAPK10, ATP6V0E2, ASAP2, NF2, CXCL12, RPL10A, ARFGAP1, AKT3, ITGAV, CLTCL1, CLEC7A, FN1, UTP15, UBE3A, MTOR, RPP25L, EGFR, RPL17, TUBB4B, IMPA1, POLR2E, WWC1, MLKL, ATP6V0D1, CASP6, TEAD3, RPS8, RPL35, ATP6AP1, NCAM2, GNG4, ARPC3, PLCE1, IFNE, TNFSF11, CLDN15, MRPS18C, NCK2, CD47, POLR3C, ATF2, IMMP2L, THRA, TGFBR2, CD22, DGKI, STAT5A, ERC1, POLR3E, CARD6, WNT3A, TYK2, TNXB, TNFRSF10A, SNF8, IL1R1, PTK2, IL1RAP, ATP6V0B, ATP1A1, NOTCH4, TRIM37, POLR3H, COL6A2, PRKAA2, ITGA5, RPL26L1, LYN, MAP2K7, COL5A1, PLCB3, TIAM1, LILRB4, AGAP2, CLCF1, PAK6, PRKACA, SKP2, VTCN1, JAM2, DGKG, PLCG2, IL6R, FOXO3, ARHGAP35, THBS2, YAP1, HLA-G, RPS11, TNFRSF1A, COL6A1, RPL35A, CANX, RPL23, C2, NOP58, RPL18A, PRKCA, RPP25, NHLRC1, MRPL1, RPL37A, RPS24, SMAD7, CREB5, ARAF, PRKAR2B, NEO1, MRPL27, CREBBP, WNT9A, WWP2, IL20RA, TLR3, SHC3, ADCY7, IL22RA1, SEC61A1, MRPL16, RPL3, CD59, ANAPC5, CLDN3, AP2A2, POLR3G, CDS1, ACTB, MME, SYVN1, AFG2A, UBE2O, PDGFA, AGRN, WNT7A, CUL4B, ALCAM, FZD9, F2R, RPS6KB1, NHP2, CADM3, INPP1, RPL13A, TNFSF9, ARHGEF12, SLC9A1, PLPP3, L1CAM, RASSF5, NEDD4, IKBKE, MRPL4, TUBB3, GSK3B, HUWE1, FOXO1, BID, NGF, COL4A4, GUCY1A1, HEATR1, TRADD, SMAD2, IL20, ARHGEF1, ESR1, GTPBP4, LEPR, ARPC1B, DAPP1, VEGFC, CHMP3, MRPS2, THBS4, GNL3, PGAM5, STAT2, AXIN2, LEF1, MICB, FZD7, FGFR2, JAM3, RASSF6, RPS12, THBS3, RPL37, UTP14C, ACP5, CDC42, CBL, POP1, SPRED2, RPL6, AKT2, WDR36, PIN1, IRF3, CD8A, NCOR1, UBE4B, MED4, SFTPD, INPP4B, GNAS, ATG3, CHMP4C, MRPS5, F3, TNFRSF18, CD38, CD274, CHMP7, CLDN1, GIT2, TP53, RIOK2, TFRC, ISG15, CAMKK1, FOSL1, RAB5B, CLTA, ARRB1, PWP2, EPOR, MYL9, OCLN, RBSN, AMOT, RPS27L, ATP6V1E1, JAK1, UBE2G1, VCAN, REXO1, ATP6V0A4, RAB31, CDH1, MAPK3, NCOA1, PIK3C2B, MAP3K1, MED16, TNFRSF19, CASP1, POLR2L, ZFYVE16, COL11A1, MRPS10, PSD4, POLR1C, MRPL35, IMPA2, C3AR1, PIK3C2G, NOTCH1, NFYB, UBE2D2, NOL6, IL17RB, ASAP3, TLR4, CYLD, CSF2, ERCC8, ICOSLG, STAT4, CARD9, HSPA1L, RAET1E, CD99, FGFR3, WNT5B, OTUD5, RPS9, ITGA7, IKBKG, ARAP1, PTK2B, IL12A, SOCS1, F12, TBKBP1, FGF1, TNFRSF11B, SERPING1, TNFRSF9, IL20RB, CTNND1, USP8, CAMKK2, HSP90B1, VPS36, UBA7, PROC, UBE2Q2, COLEC11, NECTIN3, HERC3, IL18, MSN, ARPC5, VASP, TCF7L1, WNT7B, ACAP2, IFNB1, LAMA4, OCRL, CXCL8, RCAN2, COL1A2, UTP4, P2RY1, CAPN2, CREB3L2, IL6ST, HSPG2, IL17RA, RPL31, PRKX, SEC62, UBE2Z, BAG4, SCRIB, RPL39, CADM1, RPLP0, RPS2, TEAD2, UBE2Q1, RAC1, PRKCQ, MARCKS, RFXANK, SLC16A2, ANAPC2, LAMB3, SNAI2, MRPL11, MPZ, ITGB4, PRKCE, HSPA5, NLGN2, PRKAR1A, ATP6V0C, PSTPIP1, PRKAB1, MAVS, PDGFB, IL12RB2, HSP90AB1, ADRB2, RHOA, IFNGR2, CYBB, NGFR, IL23A, CD40, MRPS18A, LDLR, PPP2R2C, AGAP1, TBXA2R, BMP2, RPL3L, RPL5, POLR2H, GNG10, ITGA2B, EGF, ITGA1, EEA1, PIP5K1A, PRKACB, LHB, CUL1, MED1, SDC2, PPP3R1, MID1, UBE2L3, SH3GL1, RAP1B, RPL9, TANK, RPL34, CPT1A, UBA1, C1R, DAG1, VPS37C, FZD10, VPS37B, WASF1, CDC27, UBE2S, IMP3, MRPL34, INPP5A, PIP4K2C, IL11, NOB1, RPL36, SELPLG, ARPC1A, INHBB, MRPL32, MAG, PDCD1LG2, ID2, EHD1, ATG7, NCAM1, WNT6, PLCD1, TH, MARCKSL1, ACVR1, VPS4B, ULBP2, CCL22, MAP2K2, PIK3CA, RPL32, SRPRB, PIK3CD, ADCY9, NLRP3, TREX1, ANAPC1, TAPBP, BRAF, IL18R1, MRPL18, DYNC1LI1, GAR1, EP300, TUBA4A, GNG11, BMPR1B, GLI2, IMP4, MAPK1, STK11, RPS25, MAPK11, C1S, CXCL9, PVR, FOSB, GADD45B, PLA2G4C, CAV2, TBC1D4, MRPL21, ADCY6, HGS, SYNJ1, MYLK4, IGF1R, TIRAP, SIPA1, NFATC2, SPRY4, IL7R, RAB11FIP5, MPHOSPH10, COMP, CCND1, SPRY2, SKP1, ATF4, COL1A1, PIK3CB, GRK7, EPN1, SH3KBP1, NRCAM, NECTIN2, RPS18, ITPR2, ATG13, HLA-C, ATG4D, TBL3, TRIM32, PLD2, NOP56, DKC1, GLUL, PLCD3, GRB2, CLTC, VEGFA, HDAC3, RABEP1, SLC2A4, LDLRAP1, RPS3, NFKB1, RAB11FIP2, APAF1, CXCL10, ATG4C, CUL7, JAK3, RPS21, MAP2K1, CD74, PTGS2, CAPN1, RXRA, HERC4, TNFRSF11A, SRP19, MET, HLA-DMA, GSN, ATG12, ACTN2, PPIL2, TNFRSF8, PLEKHO2, RPS23, CORO1A, UBE2G2, LY96, SRP72, UBE4A, CFL1, ITGB1, HLA-DRB1, ITGB7, MDM2, TUBA3C, CSNK2A2, INPP5K, ENDOG, PLA2G4A, VPS37D, POP7, NLRP1, LIFR, CUL3, FYN, ITGB8, SELL, CDH2, HLA-DQB1, RPL29, TXK, YWHAB, SDC4, AZI2, RAB5A, NRXN2, F11R, DIO1, PAK4, DVL2, SMURF1, TCOF1, MAP2K3, NCOA2, BCL10, TNFRSF6B, HDAC1, SOX2, PTPRM, CPT1B, THBD, TLN2, IL6, RPL8, ATP2A2, DNM1, PIK3AP1, RPP38, NXT2, FERMT3, CDC16, DNM2, TGFB1, ITGA4, CREB3L1, HMMR, UBE2A, ULBP1, SMAP2, KAT2B, NFYC, IL15RA, EZR, IFNAR1, WDR43, RAC3, GNB4, RPS15A, RPP40, RSL24D1, HLA-DPB1, PIK3C2A, LAMA3, GNAI3, FZD4, PAK2, TP53BP2, YWHAH, IRAK3, NLGN4Y, EDA, RPL22, LAMP1, PRKCD, RAP1A, IQSEC1, CARD11, GRK6, SPP1, CD72, ERBIN, GHR, OSMR, ITGB2, LIMK1, AIFM1, NKD1, MRPS21, CXCL3, PRKAR1B, WNT10B, ATG5, FBXW7, ATP6V0A2, TICAM1, ATP6V0D2, CTNNB1, RILP, IFNAR2, BMP8B, POLR3B, EHD4, UTP14A, ITGA3, BIRC6, ADRB1, TAB2, SPRED1, MTM1, CHUK, MRPL19, CFLAR, IL1B, GUCY1A2, STAM, DDB1, NFKBIB, PATJ, MYLK, UBE2D4, POLR2F
Column: 41598_2017_19010_MOESM14_ESM.xlsx-LN1_vs_LN2-Unnamed_236
Caption: of each CoGE related to each 8 + 2 hallmarks. See also Supplementary Tables **7A**  Supplementary table 7A

Genes (497): ANK2, PBX1, ETV7, VEGFA, MARCKS, BIRC3, WNT7B, IGF1R, ITGAV, RALB, XIAP, BMP2K, LAMC2, GTF2H2C, ST14, EGLN2, EIF2AK2, PIK3CA, ACTN4, PPP1CB, ARNT2, ITGB7, VIM, GTF2H4, RAC2, PAK6, SKP2, WNT5B, FGF2, ABL1, IL6ST, HNRNPK, CTTN, H2BC5, FADD, IRF3, BRCA1, FZD9, IRS1, TRAF1, COL4A6, ITGA3, COL4A1, LAMC1, HDAC1, FUS, RHOA, H2BC17, HOXA10, MAPK14, ZEB2, WNT3, RALBP1, CYP24A1, H2BC21, KDM6A, SOCS1, ATM, GRB2, FRS2, NRAS, CRKL, GTF2H2, CCND3, FZD5, SERPINB5, IRF7, CCNG1, ZEB1, WNT9A, CALML5, RUNX1, HDAC6, TGFB1, STAT1, ZFPM2, CDC42, FOXO1, MAPK1, PMAIP1, PLCG2, ETV1, TCF7L1, SPINT1, HDAC5, CAMK2D, PDGFA, EZH2, NSD2, AKT2, ATP6V0D2, TCF3, JUP, LAMA2, ARHGEF6, SMO, HDAC2, LDB1, TAF15, SULT1A1, PDCD4, BIRC7, FZD6, WNT7A, CHUK, RPS6, RAC1, ETV6, MAD1L1, CASP3, BCL2L11, NAT1, STAT5B, CREB5, ETV4, NFKB1, PRKX, CAMK2A, CCND1, ELOB, EGR3, PRKCA, FGF18, SHC3, VDAC3, PRCC, BMI1, LAMB3, LUM, MITF, TLR2, E2F2, HDAC3, HMOX1, CCR7, NCOR1, TRAF2, MAPK3, RELA, PAK2, WNT5A, CD86, TMPRSS2, CCNA2, HHIP, AXIN2, PPARD, ASPSCR1, MAP2K1, BCR, SIN3A, FGFR2, MLLT1, DNMT3A, PLAU, CKS2, MTOR, SLC2A1, HSP90AB1, CREB1, SRF, WNT16, BAIAP3, PKM, H3-5, ETS1, MLLT3, TFG, VAV2, ID2, HOXA11, SP100, FGF13, FLNB, YWHAB, NGFR, PIM2, TBP, CHEK1, NOTCH1, LMO2, RASSF5, MAPK10, FOXO3, AKT3, HLA-C, RUNX2, PTGS2, PTPN11, CD40, HSPG2, TIMP3, ATP6V0D1, CSF2, GSTM3, TBPL1, FZD2, JAK3, ZBTB17, SLC7A1, PLAT, MLH1, RPS6KB1, CYP1B1, EGR2, FGF5, KLF3, TWIST2, CDKN2C, ABCB1, CDC25C, CDC25A, RAC3, DDX3X, DAPK2, ERBB2, ILK, GLS, COL21A1, UGT1A6, ITGA2B, BMPR2, PRKCE, PAK3, BCL6, GSTP1, RAP1A, ALDH3A1, BAX, LAMA4, CTNNA1, PDGFB, WNT2B, SPRY2, MEIS1, PDGFC, RARB, ITGA5, DDIT4, RECK, IGFBP3, TFE3, CXCL8, BCL2L1, UBE3A, HDAC10, CSF1R, STK4, CREB3L2, ITPR3, DOT1L, CREBBP, STAT5A, DLG1, CAV1, PIK3CB, BMF, CBLC, VEGFC, PPP1CC, ARAF, TP53, NOTCH3, TLR4, HLA-B, WNT3A, PRKACB, CD44, H2BC12, CEBPA, RARA, GPC1, FZD1, TRADD, ESR1, MRAS, WNT6, PML, NOTCH4, SIRT1, APC2, RET, MCL1, ATF4, SP1, ITPR2, FH, KITLG, E2F3, GSK3B, MAPK7, MMP9, CREB3L1, CDH1, CAMK2B, PLCG1, TFAP4, GAB2, TRAF4, SSX1, DDB1, SMAD1, CDK14, FZD4, PDGFRB, CUL2, HMGA2, CTNNB1, DVL2, MET, ADH6, LYN, YWHAE, CCND2, BIRC2, RBL1, SUPT3H, COL4A4, SOX4, RAP1B, TIAM1, PLAUR, TNF, ABCC1, NKX3-1, MGST2, RB1, CAV2, DCN, TWIST1, RPTOR, EML4, HPSE, HDAC8, JAK1, PAK4, USP7, PTEN, PTCH1, ACTB, GSTA4, ARHGEF1, CRK, ERG, DNMT1, SCRIB, CHD4, APPL1, GTF2H1, ATF1, MYC, NFKB2, MRPS18B, WNT10B, RXRB, GLI2, RASA2, PPP1R12C, HBEGF, EP300, PIK3R3, IL6, KAT2B, HCLS1, TCF7L2, FZD7, EGF, H2BC26, DDX5, KIF23, ARNT, TRAF6, CCDC6, PTK2, ALDH1A3, MSH3, GLI1, KYAT3, SMAD2, SDC4, EGLN1, ANK1, SLC9A1, IL1R2, MSH2, CYP1A1, MAF, RRAS, CCNE1, ALDH3B2, BID, CDKN1B, ITGB1, MMP16, EIF4B, GOLPH3, PLCE1, BAK1, EGFR, CDC20, TCF7, GSTM4, CTBP1, NR4A3, ITGA2, HLA-A, MECOM, HLA-G, FZD10, RAF1, PER2, DNAJA3, E2F1, KYAT1, ATF2, RXRA, CDK6, RPS6KB2, CCNA1, FN1, MAPK11, LEF1, MDM2, EZR, FGF1, HSD11B1, MEF2C, FZD8, FLNA, DAPK3, KIT, NFKBIZ, LAMA1, PPP1CA, LAMA3, IQGAP1, YWHAH, FSCN1, HOXD10, GLI3, IKBKG, LYL1, IL2RB, FGFR3, CASP8, GSN, ADH5, ELK1, PPP1R12A, BRAF, BCL2A1, JMJD1C, NUPR1, PIK3CD, FLI1, HSP90B1, FLNC, MAPKAPK2, CD63, BMP2, ACTN2, PPARG, TPM3, SDC2, BRCA2, GSTO2, TGFB2, TNC, STK36, ROCK2, EIF4EBP1, SND1, HDAC4, NCOA4, MSH6, STAT3, EPAS1, ZBTB16, TYMP, MMP2, PRKACA, CEBPB, PXN, AR, MAP2K2, CCNE2, IGF2, HHEX, TGFBR2, CDK9, TNXB, CBL, FGFR1, MSN, ARHGEF12, RAPGEF1, PDGFD
Column: 41598_2017_19010_MOESM14_ESM.xlsx-LN1_vs_LN2-Unnamed_238
Caption: of each CoGE related to each 8 + 2 hallmarks. See also Supplementary Tables **7A**  Supplementary table 7A

Paper: PMC5792437 (part 57 of 66)
